Paper: PMC7099020
Source: Rummagene, which extracts columns of genes from supplementary tables. Genes are given as human symbols even where the study used another organism, and not in the table's order.

Column: 41392_2020_Article_105.nxml--miRNA
Caption: reported (Table 1); however, miR-33a-targeting circRNAs have rarely been studied in the liver (Table **2**)  miR-33a-targeting circRNAsCDC42MSH6GBA3EEF1A1UBE2V2EIF3MPDS5BSMG1GALNT1FASNPPP3CAPPP3CB
Genes (9): ABCB11, ABCG1, ATP8B1, CROT, CYP7A1, HADHB, PCK1, PDK4, SLC25A25

Column: 41392_2020_Article_105.nxml--Gene_Name
Caption: reported (Table 1); however, miR-33a-targeting circRNAs have rarely been studied in the liver (Table **2**)  miR-33a-targeting circRNAsCDC42MSH6GBA3EEF1A1UBE2V2EIF3MPDS5BSMG1GALNT1FASNPPP3CAPPP3CB
Genes (12): CDC42, EEF1A1, EIF3M, FASN, GALNT1, GBA3, MSH6, PDS5B, PPP3CA, PPP3CB, SMG1, UBE2V2
